Paper: PMC9459090
Gene lists read by software from the paper's tables and supplementary files (Rummagene). Names were converted to human gene symbols, whatever the organism studied; row order is not kept.

Column: Table2.DOCX-0-Gene_Symbol
Caption: Click here for additional data file
Genes (26): APOE, CDH2, CNTLN, IRF4, HOXA9, FGF19, CD44, ANKS1B, SOX9, GATA6, DMD, PPP2R2B, DIO2, PDGFC, BCL11A, FYN, IRS2, GAPDH, BNC2, SOX5, FOXO1, ACTB, KLF4, SYTL2, RXRA, TCF4
